Paper: PMC8455195
Gene lists read by software from the paper's tables and supplementary files (Rummagene). Names were converted to human gene symbols, whatever the organism studied; row order is not kept.

Column: JO2021-2143362.nxml--Gene
Caption: the expression with the Pearson correlation coefficient Cor > 0.4 as the screening criterion (**Table 1**)  25 genes with significant correlation between methylation level and expressionHOXB13SCGB3A1POU4F1SOX17SLC35G2RASSF10AADATHFM1HPDLSNCATBX18VIMDSC3LRRC34ZSCAN23ZNF454ZNF728MT1EIRX1ZNF492PSAT1EID3ID4HIST3H2AZNF471
Genes (25): DSC3 PSAT1 MT1E HPDL TBX18 POU4F1 ZNF471 H2AC25 RASSF10 ZSCAN23 ID4 SCGB3A1 EID3 AADAT SNCA ZNF728 LRRC34 HFM1 VIM IRX1 ZNF454 SLC35G2 ZNF492 SOX17 HOXB13
